Paper: PMC8724430
Source: Rummagene, which extracts columns of genes from supplementary tables. Genes are given as human symbols even where the study used another organism, and not in the table's order.

Column: DataSheet_1.docx-0-Housekeeping_genes
Caption: selected for normalization with the geNorm algorithm embedded in the advanced analysis module ( **Supplementary Table S1**)  Click here for additional data file
Genes (33): ABCF1, AGK, AMMECR1L, CNOT10, CNOT4, COG7, DDX50, DHX16, EDC3, EIF2B4, ERCC3, FCF1, GUSB, HDAC3, HPRT1, MRPS5, MTMR14, NOL7, POLR2A, PPIA, PRPF38A, SAP130, SDHA, SF3A3, TBP, TLK2, TMUB2, TRIM39, TUBB, USP39, ZC3H14, ZKSCAN5, ZNF143
